Paper: PMC10210354
Gene lists read by software from the paper's tables and supplementary files (Rummagene). Names were converted to human gene symbols, whatever the organism studied; row order is not kept.

Column: 13046_2023_2716_MOESM1_ESM.docx-1-Gene_Name
Caption: including error rate distribution assessment, GC content distribution assessment and sequencing data filtering (Figure S**1**)  Additional file 1 Figure S1. Sequence data qualitycontrol before transcriptomics analysis. A-B: Representativeimagines showing error rate distribution along sequencedata (reads). C-D: Representative pie graphs showing the classification of raw readsfilter. E-F: Representative imagines showing bases content alongsequence reads. Figure S2. Genomemapping, gene expression distribution and pearson correlation between samples.A-B: Representative pie graphs showing thepercentage of genome regions based on the reads mapping. C: box plotdisplaying the distribution of gene expression levels in different samplesafter calculating the expression value (FPKM) of all genes in each sample. D:Pearson correlation between samples according to FPKMvalue. Figure S3. Thealternative splicing events. Analysis of rMATS software showingdifferential alternative 3′ splice site (A3SS) event of UBXN11 (A) and skippedexon (SE) events of AHI1 (B), ENTR1 (C), IQCB1 (D), KIAA1191 (E), LCN12 (F),LRR1 (G) and ZNF26 (H) in different samples. RFA test representsthe group with iRFA treated patient; RFA Ctrl represents the group without iRFAtreated patient. Figure S4. The frequency ofinsertion-deletion (INDEL) and single nucleotide polymorphisms (SNP)alterations in various genes. A-B: Impact andregion of INDEL. C-E: Impact (C)function (D) and region (E) of SNP. Figure S5. Circos plots of fusion gene events in eachsample. Figure S6. Protein qualitative and sample pepeatabilitydetection. A: Histogram 0f protein identification results showing2014926 total spectrums, 879371 matched spectrums, 76509 peptides, 72533 uniquepeptides and 7380 protein groups were identified. B: Boxplot showing therelative standard deviation of protein quantification values between two groupsof samples. C: Pearson’s Correlation Coefficient between two samples. Figure S7. PPI network analysis ofPRTN3 and the association with immune cells. A: PPI network analysis of PRTN3 based on the STRINGdatabase. B-C: PPI network analyses of PRTN3 in HCC (B) and adjacent tumortissues (C). D: The relationship between PRTN3 and immune infiltration in HCCusing the TIMER online tool based on TCGA data. E: The links between genomicaberrations of PRTN3 and the abundance of TIICs by the "SCAN" modulein the TIMER database. Figure S8. The single-cell sequencing of PRTN3+ cells in livertissues from The Human Protein Atlas database. Figure S9. Expression of PRTN3detected by qRT-PCR in HCC cell lines (A, Hep 3B and SMMC-7721) and Kupffercells (B). Figure S10. Migrative and invasive abilities analysis and the relative proteinexpression levels of western blotting. A:Migrative abilities analysis of HCC cell after cultured with KC-CM transfected for PR3OE or PR3KD. B-C: Invasive and migrative abilities of HCCcell after cultured with KC-CM transfected for PR3OE or PR3KD according to transwell assay analysis. D-L: The r [...]
Genes (20): AARS2 ARSL CAMP CD276 CDK4 COMMD1 FAM169A LTF MMP9 MPC2 MTSS2 MYO7A PNKD PRTN3 RBM22 RBX1 S100A12 S100A8 S100A9 SUGCT

Column: 13046_2023_2716_MOESM1_ESM.docx-3-DiffGenes
Genes (13): FLI1 HSF1 IRF5 KCTD21 NFATC2 NFIA PAXBP1 PBRM1 REPIN1 RPL37A SAP30BP TERF2 THAP4
